Source: Rummagene, which extracts columns of genes from supplementary tables. Genes are given as human symbols even where the study used another organism, and not in the table's order.

Genes (57): AMBP, ANPEP, ANXA2, ANXA4, APOB, APOH, APP, ATRN, AZU1, C1QB, C1R, C4BPA, C9, CD59, CFB, CFH, CFHR1, CPA5, CRP, CST3, CTSD, DCD, ELANE, FGA, FGL1, GC, GGT1, HPX, ITIH4, JUP, KLK1, KRT16, LCN2, LGALS3, LIPH, MMP7, MUC1, OLFM4, ORM2, PLG, PRDX4, PSAP, QSOX1, RBP4, RNASE1, RPS27A, S100A12, SDCBP, SERPINA4, SERPINA5, SERPINB1, SERPINC1, SERPINF1, SERPINI2, TFF2, TTR, VTN
Column: 41388_2025_3434_MOESM1_ESM.pdf-8-IGKV2D-28

Genes (44): ACTB, ALDH3A2, APCS, APOA1, APOD, ASRGL1, B2M, BBS12, C1QC, C5, CA2, CALML5, CEACAM6, COG3, CP, CTSG, DENND4C, DNAH9, F2, FCGR3A, FOLR1, FRMD4B, GCFC2, GFRAL, IGFBP2, KIAA1217, KPLCE, LRIF1, NES, NUCB1, PLBD1, RNASE3, ROBO4, SERPIND1, SERPINF2, SPEF2, STOM, TAS2R38, TIMP2, TTF1, UMOD, WDR87, ZFP14, ZNF585B
Column: 41388_2025_3434_MOESM1_ESM.pdf-9-IGLV2-11

Paper: PMC12318775
